Gene lists read by software from the paper's tables and supplementary files (Rummagene). Names were converted to human gene symbols, whatever the organism studied; row order is not kept.

Genes (1587): AADACL4, ABCC3, ABCC6, ABI3BP, ABL2, ABLIM3, ABTB2, ACACB, ACCS, ACER3, ACKR4, ACOT11, ACOT9, ACP7, ACSL6, ACTB, ADAM22, ADAM8, ADAMTS13, ADAMTS14, ADAMTS16, ADAMTS5, ADAMTS6, ADAMTS8, ADAMTS9, ADAMTSL1, ADGRB1, ADGRG3, ADHFE1, ADM2, ADPRS, ADRA1D, AEN, AGAP5, AGBL2, AGMAT, AGO2, AHR, AIDA, AIFM3, AK6, AK8, AKR1B1, AKR1B15, AKR1C1, AKR1C2, AKR1C3, ALDH1L1, ALDH1L2, ALDH3B1, ALDH3B2, ALG1L2, ALPP, AMIGO2, AMPD3, AMT, AMTN, AMY2B, AMZ1, ANGPT1, ANGPT4, ANGPTL4, ANK1, ANKAR, ANKRD1, ANKRD11, ANKRD12, ANKRD2, ANKRD22, ANKRD24, ANKRD33B, ANKRD61, ANO2, ANOS1, ANTXRL, ANXA2R, ANXA9, AOC1, AOPEP, APCDD1, APOL3, AQP6, AQP7, AREG, ARG2, ARHGAP21, ARHGAP31, ARHGAP9, ARHGEF26, ARHGEF9, ARID5A, ARL8B, ARMH1, ARRDC3, ASB11, ASB9, ASF1B, ASIC2, ASNS, ASPA, ASPHD2, ASS1, ATF3, ATF4, ATP1A2, ATP2B2, ATP2C2, ATP6V0A4, ATP8A1, ATP8B3, ATP8B4, B3GALT2, B3GALT5, B3GNT4, B3GNT5, B4GALNT1, B4GALNT2, BACH1, BACH2, BAIAP2L2, BAMBI, BBC3, BCAR1, BCAS1, BCL10, BCL2, BCL2A1, BCL2L1, BCL3, BDKRB1, BECN2, BEST1, BHLHE40, BID, BIK, BIRC2, BIRC3, BLTP3A, BMAL1, BMAL2, BMF, BMP2, BRD4, BTBD19, BTBD3, BTBD8, BTG1, BTG3, BZW1, C10orf62, C11orf52, C11orf65, C11orf86, C11orf96, C12orf42, C12orf56, C12orf76, C17orf113, C1QTNF1, C1QTNF3, C1QTNF6, C1orf21, C2CD4A, C5orf63, C6orf163, CA12, CA3, CACNA1D, CACNA2D3, CALHM4, CAMK1G, CAMK2A, CAMK2G, CANT1, CAPN3, CAPN9, CAPS2, CARF, CARS1, CASP4, CATIP, CATSPER2, CATSPER3, CAVIN2, CBARP, CBFA2T3, CBLC, CBR3, CBS, CBX7, CBY2, CCDC102B, CCDC169, CCDC171, CCDC180, CCDC187, CCDC191, CCDC30, CCDC61, CCDC68, CCDC71L, CCDC74A, CCDC8, CCDC80, CCDC81, CCDC88B, CCER2, CCL20, CCL22, CCL5, CCN5, CCND1, CCND3, CCNL1, CCR3, CD177, CD274, CD34, CD36, CD83, CDC42EP1, CDC42EP2, CDC6, CDCA5, CDCP1, CDH10, CDH23, CDH26, CDK20, CDKN1A, CDKN1C, CDKN2D, CDNF, CDT1, CDYL, CEBPB, CEBPD, CEBPG, CEMP1, CES4A, CFAP144, CFAP206, CFAP43, CFAP46, CFAP52, CFAP70, CFAP74, CFB, CFD, CFHR3, CFI, CGAS, CHAC1, CHAC2, CHD9NB, CHIC2, CHP2, CHRNA3, CHRNB4, CHST11, CHST2, CHST4, CIB2, CIMAP2, CIMIP2B, CKAP2L, CKMT1A, CKS1B, CLCA4, CLCN1, CLCNKA, CLCNKB, CLDN1, CLDN16, CLDN4, CLEC4F, CLHC1, CLIC1, CLIC4, CLYBL, CMTM3, CMTM7, CNGA1, CNGB3, CNN3, CNST, CNTN5, CNTNAP1, CNTNAP3, COL28A1, COL4A3, COL4A4, COLQ, COQ10B, CORO1A, CORO2A, CORO7, COTL1, COXFA4L3, CPA4, CPNE5, CPNE8, CPZ, CRB3, CREB5, CRIP3, CRKL, CROCC, CROT, CRPPA, CSDC2, CSF1, CSF2, CSF3, CSNK1E, CSTA, CSTB, CTH, CTNNAL1, CTRB1, CTRB2, CTSH, CXCL1, CXCL10, CXCL11, CXCL2, CXCL3, CXCL6, CXCL8, CXCR4, CXorf58, CYB5D2, CYB5R2, CYLD, CYP1A1, CYP1A2, CYP21A2, CYP27B1, CYP2R1, CYP46A1, CYP4B1, DAPK3, DAPP1, DBF4, DBP, DCDC1, DDIAS, DDIT3, DDR2, DDX21, DDX39A, DEMA1, DEPDC7, DGKD, DHFR2, DIO2, DLGAP4, DLK2, DLL4, DLX2, DMBT1, DNAAF11, DNAH3, DNAH7, DNAI1, DNAI3, DNAI7, DNAJB13, DOC2A, DPP6, DRAM1, DRC3, DSCAM, DTX2, DUSP1, DUSP10, DUSP16, DUSP4, DUSP5, DUSP6, DUSP7, DUSP8, DYNLRB2, DZIP3, E2F7, EAF2, EBI3, ECHDC2, EDDM13, EDN1, EDNRA, EFCAB6, EFCAB7, EFHC2, EFHD2, EFNA1, EFNA3, EFNB1, EGFL8, EGLN1, EGR1, EGR2, EGR3, EGR4, EHD1, EHD4, EIF1, EIF1B, EIF2S2, EIF4EBP1, EIF5A2, ELOVL7, EMC6, ENKUR, ENO4, ENPP5, EOMES, EPAS1, EPHA2, EPHA4, EPHA6, EPHX2, EPN3, EPOP, EREG, ERICH6, ERMARD, ERN1, ERO1A, ERP27, ERRFI1, ERVH48-1, ESCO2, ESR1, ESRRG, ETFBKMT, ETS1, ETV4, ETV5, ETV6, ETV7, EVI2B, F3, FA2H, FADS3, FAM13C, FAM167A, FAM181B, FAM219A, FAM227A, FAM227B, FAM47E, FAM78A, FAM78B, FANK1, FAT2, FAT3, FAT4, FAXDC2, FBP1, FBXO15, FBXO28, FBXW5, FCHO1, FEM1C, FEZ1, FGD3, FGD6, FGF1, FGF19, FGF2, FGF5, FGFR2, FGFR3, FGGY, FHDC1, FHIP1A, FHL3, FLI1, FLRT2, FLVCR2, FMNL3, FMO5, FNDC11, FNDC3A, FNDC3B, FOLR1, FOSB, FOSL1, FOSL2, FOXA1, FOXC2, FOXD1, FOXF2, FOXI3, FOXJ1, FOXL1, FOXN1, FOXN2, FOXO6, FOXP1, FOXP4, FRAS1, FREM2, FRMD4A, FRMD8, FRMPD1, FRMPD2, FST, FTH1, FTL, FUT9, FUZ, FYB2, FZD2, G0S2, GABRE, GABRP, GAL, GARIN4, GARIN5B, GARS1, GATA3, GATM, GBP1, GBP3, GBP5, GCH1, GCLC, GCLM, GDA, GDF15, GDF6, GDPD5, GEM, GFPT2, GGT6, GJB2, GJB7, GK, GLI1, GLIPR1L2, GLIPR2, GLP2R, GLUL, GNA12, GNA13, GNA15, GNG11, GNG12, GNG5, GOLGA6L4, GOLGA7B, GOLGA8M, GOLGA8N, GOLGA8Q, GOLT1A, GP6, GPD2, GPR132, GPR135, GPR141, GPR153, GPR155, GPR157, GPR160, GPR3, GPR37L1, GPR39, GPR78, GPRASP1, GPRIN1, GPT2, GPX2, GRAMD1B, GRAMD2A, GRB10, GREM1, GREM2, GREP1, GRPEL2, GSK3B, GSTA4, GSTM2, GSTO1, GTF2H4, GVQW3, H1-4, H2AC11, H2AC12, H2AC13, H2AC14, H2AC15, H2AC16, H2AC20, H2AC7, H2AC8, H2BC10, H2BC11, H2BC12, H2BC13, H2BC14, H2BC15, H2BC17, H2BC18, H2BC4, H2BC5, H2BC6, H2BC7, H2BC8, H2BC9, H3C10, H3C11, H3C12, H3C4, H3C7, H3C8, H4C2, H4C4, H4C8, HAS2, HAS3, HASPIN, HAUS2, HBEGF, HBG2, HCAR3, HCN2, HDAC9, HECW1, HELZ2, HEMK1, HERPUD1, HEY1, HFE, HIBCH, HIF1A, HIP1, HIVEP1, HIVEP2, HLA-B, HLA-DMA, HLA-F, HMGA1, HMGA2, HMOX1, HOGA1, HOMER1, HOXA4, HOXB8, HOXB9, HOXC5, HRCT1, HRH1, HS3ST1, HS3ST2, HS3ST6, HSD11B2, HSD17B2, HSD17B3, HSD3B1, HTD2, HTR6, HYCC2, HYKK, ICAM1, ICAM2, ICAM4, ICOSLG, IER3, IER5, IFIT2, IFNAR2, IFNGR1, IFNGR2, IFT172, IGDCC3, IGFBP3, IGFL1, IKBKE, IL11, IL15RA, IL18, IL1A, IL1B, IL23A, IL24, IL27RA, IL2RG, IL32, IL36G, IL40, IL4I1, IL4R, IL6, IL7R, INAFM2, INHA, INHBA, INHBB, INHBE, INTU, IP6K3, IRAG2, IRAK2, ISG20, ITGA2, ITGA5, ITGAM, ITGB8, ITGBL1, ITIH6, ITPR3, JAG2, JRK, JUN, JUNB, JUND, KANK4, KAT14, KATNAL2, KBTBD8, KCNB2, KCND1, KCNH3, KCNJ12, KCNJ18, KCNK17, KCP, KCTD5, KDM6B, KEL, KIAA0040, KIAA0825, KIF17, KIF21B, KISS1, KIT, KLF15, KLF16, KLF2, KLF3, KLF4, KLF5, KLF6, KLHDC1, KLHDC7A, KLHDC7B, KLHL29, KLHL3, KLHL30, KLHL6, KLK10, KMO, KRABD2, KREMEN2, KRT13, KRT15, KRT18, KRT23, KRT34, KRT4, KRT6A, KRT6B, KRT6C, KRTAP12-2, KSR1, KYAT1, KYNU, LAD1, LAMA4, LAMB1, LAMB3, LAMC2, LAPTM5, LARP6, LAX1, LCN12, LCP1, LDB3, LDHD, LDLRAD1, LDLRAD2, LGALS1, LGALS4, LGALSL, LGR6, LIF, LIMD2, LINC02798, LMCD1, LMO1, LMO3, LNP1, LOC102723996, LOC102724560, LOC124902694, LOXL3, LPAR1, LPIN2, LRAT, LRATD1, LRP8, LRRC23, LRRC4, LRRC49, LRRC59, LRRC8B, LRRC8C, LRRIQ3, LTA, LTB, LURAP1, LY6G6C, LYN, LYRM9, LZTS1, MAB21L4, MAFF, MAFG, MAK, MAK16, MAL2, MAMLD1, MANSC4, MAP1B, MAP1LC3B, MAP1S, MAP2K3, MAP2K6, MAP4K1, MAP4K4, MAP7D2, MAPK15, MAPK6, MAPK7, MARCHF4, MARS1, MAST4, MCEE, MCL1, MCTP1, MDH1B, ME1, MEFV, METAP1D, MEX3D, MFHAS1, MFSD2A, MGLL, MICAL2, MICB, MIOX, MKX, MLXIPL, MMD, MMP1, MMP10, MMP13, MMP9, MMRN2, MOV10L1, MPP2, MPPE1, MPPED2, MPZL2, MREG, MRGPRX3, MROH7, MRPS24, MS4A4E, MSANTD3, MSC, MSI1, MSN, MSR1, MT1E, MT2A, MTHFD2, MTMR7, MTUS2, MUC15, MUC2, MUC20, MUC22, MXD1, MYBL2, MYCBPAP, MYCL, MYD88, MYEOV, MYO10, MYO15B, NAALADL2, NAB2, NAMPT, NANOS1, NAPEPLD, NAPSA, NCAM2, NCCRP1, NCOA7, NCR3LG1, NDUFAF6, NEDD4, NEDD4L, NEK10, NEK5, NEU4, NEURL1B, NEURL3, NFAM1, NFASC, NFATC2, NFE2, NFE2L2, NFE2L3, NFIL3, NFKB1, NFKB2, NFKBIA, NFKBIB, NFKBIE, NFKBIZ, NGEF, NGFR, NHLRC1, NIBAN2, NICN1, NID1, NINJ1, NIPSNAP3B, NKX1-2, NKX2-8, NKX3-1, NLRP6, NME5, NME9, NNMT, NOCT, NOD2, NOL4, NOS3, NOX4, NPAS2, NPHP1, NPHS1, NPTX1, NPY1R, NQO1, NR1D1, NR1H3, NR1I2, NR2F1, NR4A1, NR4A2, NR4A3, NRAS, NRCAM, NRIP1, NRIP3, NTF4, NTM, NTRK1, NUDT13, NUDT19, NUDT6, NUDT7, NWD1, NWD2, NXNL2, NXT1, OASL, OBSL1, ODAD4, ODC1, OGFRL1, OLFML2A, OLR1, OMA1, OPRL1, OR13A1, OR52H1, OR5P2, OR5P3, OR6J1, ORAI1, ORC1, ORC6, OSBPL6, OSBPL7, OSGIN1, OSGIN2, OSM, OSMR, OST4, OTUD1, OVCH2, OVOL1, P2RX6, P2RY1, PABPN1L, PADI2, PAIP2B, PAK1IP1, PALMD, PAMR1, PAQR7, PAQR9, PARP14, PATL1, PBX1, PCDH18, PCDHB5, PCDHGA3, PCDHGA7, PCDHGA9, PCK1, PCP2, PCYOX1L, PDCD1LG2, PDE7B, PDE9A, PDGFB, PDGFRL, PDK4, PDLIM2, PDLIM3, PDP1, PDZD7, PEA15, PECAM1, PELI1, PER1, PEX11G, PFKFB4, PGAM2, PGAP6, PGBD4, PGBD5, PGF, PGK2, PGLYRP4, PHACTR1, PHC2, PHF7, PHLDA1, PHLDA2, PHLDB1, PHLDB2, PI15, PI4K2A, PICALM, PIGA, PIM2, PIM3, PINLYP, PINX1, PJVK, PKD1L2, PKD2L2, PLA2G4A, PLA2G4E, PLA2G6, PLAC8, PLAGL2, PLAU, PLAUR, PLEK2, PLEKHA4, PLEKHO2, PLK3, PLLP, PLSCR3, PMAIP1, PML, PNMA2, PNMA3, PNMA8B, PNO1, PNP, PNPLA3, POTEB3, POU2AF1, POU2AF3, POU2F3, POU5F2, PPARD, PPARG, PPDPF, PPFIBP2, PPIF, PPM1N, PPP1R15A, PPP1R15B, PPP1R18, PPP1R3B, PPP1R3G, PPP2R2A, PPP2R2B, PPP2R2C, PPP2R5B, PPP3CC, PPP4R4, PRDM1, PRDM8, PRELID1, PRODH, PROM1, PROSER1, PRR16, PRR29, PRR35, PSAT1, PSG4, PSG5, PSG8, PSG9, PSMB2, PSTPIP2, PTGIS, PTGS2, PTP4A1, PTPN3, PTX3, PXMP4, PYROXD2, QKI, RAB26, RAB32, RAB3B, RAB3IL1, RAB40A, RAB42, RAB5A, RAB6B, RAB8B, RAP1GAP2, RAPH1, RARA, RASD1, RASGRP1, RASSF10, RASSF3, RASSF8, RBBP8NL, RBM20, RCSD1, RDH16, REEP6, REL, RELA, RELB, RELT, REN, RERG, RFFL, RFTN1, RGMA, RGS7BP, RHCG, RHEBL1, RHOG, RIBC1, RIC3, RIGI, RIMBP3, RIPK2, RLF, RMDN2, RMP24, RNASEL, RNASET2, RND1, RND3, RNF144B, RNF17, RNF19B, RNF24, ROBO2, ROBO4, RORC, ROS1, RPL29, RPL39, RPS12, RPS27, RPS29, RRAD, RRAGC, RSPH1, RSPH10B, RTEL1, RTL1, RUNX3, RXFP1, RYR3, S100A11, S100A8, S100A9, S1PR2, S1PR5, SAA1, SAA2, SAA4, SACK1B, SACK1G, SAMD13, SAMD15, SAMD4A, SAMD5, SAPCD1, SAT1, SAV1, SCARF1, SCART1, SCG5, SCGB2B2, SCIN, SCNN1D, SCYL1, SDC4, SDCBP, SDCBP2, SEC14L5, SEC16B, SEC24A, SEC24B, SEC24D, SEC31B, SELENBP1, SELL, SEMA5A, SEMA6D, SERPINA3, SERPINA6, SERPINB1, SERPINB10, SERPINB2, SERPINB4, SERPINB5, SERPINB8, SERPINB9, SERPINE2, SERPINF1, SERTAD4, SESN2, SFRP4, SFTPD, SGPP2, SGTB, SH2B2, SH2B3, SH2D2A, SH2D5, SH3BGRL3, SH3KBP1, SH3PXD2B, SH3RF3, SHC4, SHISA2, SHISA7, SHISAL1, SHMT2, SIAH2, SIPA1L2, SIRPB1, SIX4, SKA1, SKI, SLC10A6, SLC12A7, SLC15A2, SLC16A12, SLC16A9, SLC19A3, SLC25A22, SLC25A25, SLC25A27, SLC25A28, SLC25A32, SLC25A33, SLC25A35, SLC25A37, SLC26A6, SLC28A3, SLC29A3, SLC2A11, SLC2A6, SLC35A1, SLC38A11, SLC38A2, SLC38A3, SLC39A10, SLC39A14, SLC39A2, SLC39A8, SLC40A1, SLC43A1, SLC43A2, SLC46A3, SLC47A2, SLC49A3, SLC52A1, SLC5A5, SLC7A11, SLC7A2, SLCO1A2, SLCO4A1, SLCO5A1, SLFN5, SMIM10L2A, SMIM17, SMIM8, SMIM9, SMOX, SNCA, SNCAIP, SOCS3, SORL1, SOX9, SP4, SP7, SPAG16, SPAG17, SPAG8, SPAG9, SPATA17, SPATA25, SPDYE18, SPEF2, SPHK1, SPIN2A, SPNS3, SPOCK2, SPRED1, SPRED2, SPRY2, SPRY4, SPSB1, SPX, SQOR, SQSTM1, SRCIN1, SRGAP3, SRGN, SRMS, SRXN1, SSH1, SSUH2, ST3GAL4, STAC3, STARD10, STAT5A, STC1, STC2, STEAP1, STK10, STK17A, STK32A, STK40, STKLD1, STRADA, STX11, STX1A, STYK1, SULT1A1, SULT1B1, SUSD4, SVOPL, SYNE1, SYNE3, SYNGR1, SYNPO2, SYT16, SYT17, SYT3, SYT8, SYTL5, TAB2, TACSTD2, TAF4B, TAFA2, TAP1, TARS1, TAS2R3, TAS2R38, TAS2R4, TAS2R5, TBCK, TBX2, TC2N, TCEA3, TCF7, TCHH, TCIM, TCTN1, TENT5B, TESC, TFE3, TGFA, TGFB2, TGM2, THBS4, THSD7B, TICAM1, TIGD3, TINCR, TLCD4-RWDD3, TLE6, TLR5, TM6SF1, TMEM130, TMEM139, TMEM143, TMEM144, TMEM154, TMEM156, TMEM168, TMEM169, TMEM176B, TMEM187, TMEM218, TMEM232, TMEM266, TMEM37, TMEM51, TMEM88, TMEM91, TMPRSS6, TMT1A, TNC, TNF, TNFAIP1, TNFAIP2, TNFAIP3, TNFAIP6, TNFAIP8, TNFRSF1B, TNFRSF21, TNFRSF9, TNFSF14, TNFSF15, TNIP1, TNIP2, TNIP3, TNNI2, TNNT3, TOX2, TP53BP2, TPH1, TPRA1, TPST1, TRABD2B, TRAF1, TRAF3, TRAM1L1, TRAPPC6A, TREH, TREM1, TRIB1, TRIB3, TRIM36, TRIM45, TRIM47, TRIM55, TRIM66, TRIML2, TRMT9B, TRPM6, TRPV3, TRPV5, TRPV6, TSNAXIP1, TSPAN10, TSPAN18, TSPEAR, TSPOAP1, TSSK1B, TTC12, TTLL9, TTYH1, TUBA1B, TUBA1C, TUBB, TUBB2A, TUBG1, TXNDC9, TXNRD1, TYMP, UAP1, UBA52, UBA6, UBALD2, UBAP1, UBASH3A, UBASH3B, UBD, UBE2E2, UBE2QL1, UBE2S, UBTD2, UCHL1, UCN, UNC13A, UNC5CL, UPP1, USP12, USP38, USP43, VCX3B, VDR, VEGFA, VEGFC, VGF, VILL, VIPR2, VIT, VNN1, VPS37A, VSIR, VSTM5, VTCN1, VWA2, VWA5A, VWA5B2, VWDE, VWF, WARS1, WBP2NL, WDR45B, WDR93, WFDC1, WHAMM, WLS, WNT11, WNT5B, WTAP, WWC1, XBP1, XDH, XKR7, XNDC1N, XPOT, YOD1, YPEL4, YRDC, YWHAG, ZBBX, ZBTB10, ZBTB2, ZBTB21, ZBTB46, ZBTB8B, ZC3H12A, ZC3H12B, ZC3H12C, ZCWPW1, ZDHHC14, ZFP2, ZFP36, ZFP42, ZG16, ZMAT1, ZNF169, ZNF214, ZNF233, ZNF281, ZNF296, ZNF488, ZNF491, ZNF540, ZNF573, ZNF577, ZNF599, ZNF670, ZNF697, ZNF710, ZNF738, ZNF846, ZNFX1, ZNRD2, ZP3, ZP4, ZSCAN23, ZSWIM4, ZXDB
Column: msphere.00242-25-s0005.xlsx-3240_genes_infectedVsUninfected-Ensembl_Gene_ID

Genes (531): ABL1, ACBD4, ACO1, ACOT9, ACSL4, ACTB, ACTN1, ACY1, ADAM19, ADAM32, ADAMTS1, ADAMTSL5, ADARB1, ADCY1, ADGRF4, ADM, ADORA2A, ADRB2, AKAP12, AKT3, ALDH1B1, ALDH3A1, ALDOA, ALKBH5, AMIGO2, ANGPTL4, ANKRD33B, ANKRD37, ANKRD46, AOC2, AOC3, APBA3, APOL3, ARHGAP31, ARL4C, ARRB1, ASS1, ATG12, ATP1B1, ATP2B1, AURKC, B3GALT9, B3GNT4, BARX2, BCL2A1, BCL3, BCL6, BEGAIN, BICDL1, BID, BMP2, BMP6, BMPR1B, BNC1, BNIP3, BNIP3L, C11orf91, C1orf116, C1orf56, C3, C5orf63, C8G, C8orf58, CA12, CA2, CA9, CACHD1, CAPN12, CAPN5, CAVIN2, CBY1, CCDC125, CCDC68, CCNG2, CCNQ, CD44, CDH11, CEACAM19, CELF4, CEMIP2, CERS3, CERS4, CFAP161, CFAP300, CFB, CFL2, CGN, CHST11, CHST7, CKS2, CLEC2B, CMPK2, CMTM7, CNN2, COL20A1, COL8A1, COQ5, CRKL, CSF1, CSF3, CSGALNACT1, CSPG5, CST6, CTRC, CXCL1, CXCR4, CYP7B1, CYSRT1, DAPP1, DCAF4L1, DENND2B, DEPP1, DIPK1B, DLL4, DNAH11, DNAJB6, DOK7, DPYSL2, DSCAM, DTX3L, DUSP3, ECE1, EFNA3, EGLN3, EID2B, ELK3, EML1, EML2, EMP3, ENO1, ENO2, EOMES, EPPK1, ERI1, ERO1A, ESAM, ETS1, EVPLL, EXOC3L4, F3, FAM131B, FAM162A, FAM20C, FAM222A, FAS, FBLIM1, FBLN5, FBXL14, FGFR1, FHIP1A, FOXC2, FRRS1, FZD8, GAS7, GATA6, GBP3, GBP4, GFPT2, GIPR, GJB2, GJB3, GKN2, GLIPR1, GLIPR2, GNA12, GNPTAB, GPR146, GPR157, GPR161, GPR37, GPR37L1, GPRASP2, GPRIN1, GRAMD1C, GRID2IP, GRK5, HAL, HBP1, HCAR3, HCN2, HDAC9, HGFAC, HILPDA, HK2, HLA-B, HLA-F, HS3ST1, HS3ST2, HSD17B14, HSD17B8, HSF2BP, HSPA1L, HSPA8, HTRA3, ICAM1, ICAM4, ICOSLG, IFI27, IFIH1, IFIT1, IFIT2, IFIT3, IFNAR2, IFT70A, IFT81, IGFL1, IGSF1, IKBKE, IL16, IL18R1, IL1RN, IL20RB, IL4I1, IL7R, ING4, INPPL1, INSIG1, INSIG2, IQCH, IRF2, IRF7, IRF9, IRS2, ISM1, ISOC1, ITGB3, ITGB6, ITGB8, IZUMO4, KBTBD7, KCNK7, KCTD12, KDM3A, KIAA1549L, KIF3C, KLF4, KLF7, KLHDC7B, KLHDC8B, KLHDC9, KLHL13, KREMEN2, KRT6B, LAMA1, LAMP3, LDHA, LDLR, LEAP2, LGALS9, LIAT1, LOC102723996, LOX, LOXL2, LPIN2, LRATD2, LRP4, LRRC3, LSMEM1, LTB, LYRM4, LYSMD2, MAP2K6, MAP3K12, MAP3K5, MAP3K8, MAPK4, MAPK8IP2, MCTP1, MDGA1, MFHAS1, MFSD2A, MID2, MIF, MLPH, MMP1, MMP10, MMP12, MORN4, MPP3, MRPS6, MTHFS, MTSS1, MUC1, MUTYH, MX1, MX2, MXD1, MXI1, MYL9, N4BP1, NCCRP1, NDRG1, NFATC4, NINJ1, NLGN3, NLRC5, NLRP2, NNMT, NOD2, NOSTRIN, NPTX1, NRN1, NRP2, NT5E, NTN1, NUAK1, NUDT15, NXT2, NYNRIN, OAS1, OAS2, OAS3, OGFRL1, ONECUT2, OTUB2, OTUD1, P4HA1, PALLD, PANX1, PAQR8, PARP12, PAX8, PDCD1LG2, PDGFB, PDK1, PDLIM2, PDLIM5, PDZD2, PDZK1IP1, PELI2, PEX11G, PFKFB3, PGAM1, PGK1, PGM2L1, PI3, PID1, PKIA, PKM, PLA2G4C, PLAGL1, PLAT, PLP2, PLPP3, PLPP4, PML, POFUT4, PPARGC1B, PPFIA4, PPP1R3B, PRPF40B, PRR15, PRRG4, PRXL2C, PSME2, PSTPIP2, PTCD2, PTGER4, PTHLH, PTPRB, PTPRE, PTX3, PUS7, PVR, PXDC1, RAB30, RAB44, RABIF, RAD52, RAET1E, RAMP1, RAP1GAP, RASGEF1B, RASGRP1, RASSF7, RASSF8, RBBP8, RECK, RFTN1, RIGI, RIPOR3, RNF112, RNF152, RNF169, RNF19B, RNF224, RNF24, RORA, ROS1, RTN4R, S100A11, SAA1, SAA2, SACK1B, SAMD4A, SAMHD1, SAP30, SBK3, SBNO2, SCAMP5, SDCBP, SDR16C5, SEC61G, SELPLG, SEMA4B, SERPINB1, SERPINB3, SERPINB4, SERPINB8, SERPINE2, SERTAD2, SERTAD4, SGK1, SGPP2, SH3GL2, SH3PXD2B, SLC12A7, SLC15A3, SLC1A1, SLC22A1, SLC22A31, SLC25A28, SLC25A30, SLC25A37, SLC25A51, SLC28A3, SLC2A1, SLC2A3, SLC34A3, SLC39A8, SLC41A3, SLC43A3, SLC5A3, SLC6A14, SLC7A1, SLC7A2, SLC9A7, SMAD3, SMARCD3, SMCO2, SMIM10L2A, SMIM8, SMTN, SNCAIP, SOCS1, SORBS1, SORBS2, SOX9, SP110, SP140, SP4, SPNS2, SPOCD1, SPRING1, SPTBN5, SSC5D, ST3GAL6, STARD4, SULT1A2, SYCP3, SYDE1, TAF5L, TAP2, TAS1R3, TAX1BP3, TBX6, TCAF2, TCEAL1, TCEAL3, TENT5A, TENT5C, TFF1, TFPI2, TGFB1I1, TGFB2, TGM2, THBS1, TLCD3A, TLE4, TLR2, TMEM165, TMEM45A, TMEM51, TMPRSS4, TMSB4X, TNC, TNFAIP2, TNFRSF9, TNFSF14, TNFSF15, TNNT2, TPBG, TPI1, TPM4, TRIB1, TRIB2, TRIM25, TRIM31, TRIM36, TRIM45, TSPAN2, TTC36, TUBB4B, UBASH3B, UBE2D1, UGT1A6, USP13, VANGL2, VILL, VLDLR, WDR31, WFIKKN1, WHR1, WNK4, ZC3HAV1L, ZCCHC24, ZEB1, ZFHX4, ZFP3, ZKSCAN3, ZKSCAN7, ZNF385C, ZNF44, ZNF501, ZNF552, ZNF572, ZNF619, ZNF70, ZNF827, ZSCAN30, ZXDB
Column: msphere.00242-25-s0007.xlsx-WGCNA_H292_A-ID

Genes (531): ABL1, ACBD4, ACO1, ACOT9, ACSL4, ACTB, ACTN1, ACY1, ADAM19, ADAM32, ADAMTS1, ADAMTSL5, ADARB1, ADCY1, ADGRF4, ADM, ADORA2A, ADRB2, AKAP12, AKT3, ALDH1B1, ALDH3A1, ALDOA, ALKBH5, AMIGO2, ANGPTL4, ANKRD33B, ANKRD37, ANKRD46, AOC2, AOC3, APBA3, APOL3, ARHGAP31, ARL4C, ARRB1, ASB3, ASS1, ATG12, ATP1B1, ATP2B1, AURKC, B3GALT9, B3GNT4, BARX2, BCL2A1, BCL3, BCL6, BEGAIN, BICDL1, BID, BMP2, BMP6, BMPR1B, BNC1, BNIP3, BNIP3L, C11orf91, C1orf116, C1orf56, C3, C5orf63, C8G, C8orf58, CA12, CA2, CA9, CACHD1, CAPN12, CAPN5, CAVIN2, CBY1, CCDC125, CCDC68, CCNG2, CCNQ, CD44, CDH11, CEACAM19, CELF4, CEMIP2, CERS3, CERS4, CFAP161, CFAP300, CFB, CFL2, CGN, CHST11, CHST7, CKS2, CLEC2B, CMPK2, CMTM7, CNN2, COL20A1, COL8A1, COQ5, CRKL, CSF1, CSF3, CSGALNACT1, CSPG5, CST6, CTRC, CXCL1, CXCR4, CYP7B1, CYSRT1, DAPP1, DCAF4L1, DENND2B, DEPP1, DIPK1B, DLL4, DNAH11, DNAJB6, DOK7, DPYSL2, DSCAM, DTX3L, DUSP3, ECE1, EFNA3, EGLN3, EID2B, ELK3, EML1, EML2, EMP3, ENO1, ENO2, EOMES, EPPK1, ERI1, ERO1A, ESAM, ETS1, EVPLL, EXOC3L4, F3, FAM131B, FAM162A, FAM20C, FAM222A, FAS, FBLIM1, FBLN5, FBXL14, FGFR1, FHIP1A, FOXC2, FRRS1, FZD8, GAS7, GATA6, GBP3, GBP4, GFPT2, GIPR, GJB2, GJB3, GKN2, GLIPR1, GLIPR2, GNA12, GNPTAB, GPR146, GPR157, GPR161, GPR37, GPR37L1, GPRASP2, GPRIN1, GRAMD1C, GRID2IP, GRK5, HAL, HBP1, HCAR3, HCN2, HDAC9, HGFAC, HILPDA, HK2, HLA-B, HLA-F, HS3ST1, HS3ST2, HSD17B14, HSD17B8, HSF2BP, HSPA1L, HSPA8, HTRA3, ICAM1, ICAM4, ICOSLG, IFI27, IFIH1, IFIT1, IFIT2, IFIT3, IFNAR2, IFT70A, IFT81, IGFL1, IGSF1, IKBKE, IL16, IL18R1, IL1RN, IL20RB, IL4I1, IL7R, ING4, INPPL1, INSIG1, INSIG2, IQCH, IRF2, IRF7, IRF9, IRS2, ISM1, ISOC1, ITGB3, ITGB6, ITGB8, IZUMO4, KBTBD7, KCNK7, KCTD12, KDM3A, KIAA1549L, KIF3C, KLF4, KLF7, KLHDC7B, KLHDC8B, KLHDC9, KLHL13, KREMEN2, KRT6B, LAMA1, LAMP3, LDHA, LDLR, LEAP2, LGALS9, LIAT1, LOX, LOXL2, LPIN2, LRATD2, LRP4, LRRC3, LSMEM1, LTB, LYRM4, LYSMD2, MAP2K6, MAP3K12, MAP3K5, MAP3K8, MAPK4, MAPK8IP2, MCTP1, MDGA1, MFHAS1, MFSD2A, MID2, MIF, MLPH, MMP1, MMP10, MMP12, MORN4, MPP3, MRPS6, MTHFS, MTSS1, MUC1, MUTYH, MX1, MX2, MXD1, MXI1, MYL9, N4BP1, NCCRP1, NDRG1, NFATC4, NINJ1, NLGN3, NLRC5, NLRP2, NNMT, NOD2, NOSTRIN, NPTX1, NRN1, NRP2, NT5E, NTN1, NUAK1, NUDT15, NXT2, NYNRIN, OAS1, OAS2, OAS3, OGFRL1, ONECUT2, OTUB2, OTUD1, P4HA1, PALLD, PANX1, PAQR8, PARP12, PAX8, PDCD1LG2, PDGFB, PDK1, PDLIM2, PDLIM5, PDZD2, PDZK1IP1, PELI2, PEX11G, PFKFB3, PGAM1, PGK1, PGM2L1, PI3, PID1, PKIA, PKM, PLA2G4C, PLAGL1, PLAT, PLP2, PLPP3, PLPP4, PML, POFUT4, PPARGC1B, PPFIA4, PPP1R3B, PRPF40B, PRR15, PRRG4, PRXL2C, PSME2, PSTPIP2, PTCD2, PTGER4, PTHLH, PTPRB, PTPRE, PTX3, PUS7, PVR, PXDC1, RAB30, RAB44, RABIF, RAD52, RAET1E, RAMP1, RAP1GAP, RASGEF1B, RASGRP1, RASSF7, RASSF8, RBBP8, RECK, RFTN1, RIGI, RIPOR3, RNF112, RNF152, RNF169, RNF19B, RNF224, RNF24, RORA, ROS1, RTN4R, S100A11, SAA1, SAA2, SACK1B, SAMD4A, SAMHD1, SAP30, SBK3, SBNO2, SCAMP5, SDCBP, SDR16C5, SEC61G, SELPLG, SEMA4B, SERPINB1, SERPINB3, SERPINB4, SERPINB8, SERPINE2, SERTAD2, SERTAD4, SGK1, SGPP2, SH3GL2, SH3PXD2B, SLC12A7, SLC15A3, SLC1A1, SLC22A1, SLC22A31, SLC25A28, SLC25A30, SLC25A37, SLC25A51, SLC28A3, SLC2A1, SLC2A3, SLC34A3, SLC39A8, SLC41A3, SLC43A3, SLC5A3, SLC6A14, SLC7A1, SLC7A2, SLC9A7, SMAD3, SMARCD3, SMCO2, SMIM10L2A, SMIM8, SMTN, SNCAIP, SOCS1, SORBS1, SORBS2, SOX9, SP110, SP140, SP4, SPNS2, SPOCD1, SPRING1, SPTBN5, SSC5D, ST3GAL6, STARD4, SULT1A2, SYCP3, SYDE1, TAF5L, TAP2, TAS1R3, TAX1BP3, TBX6, TCAF2, TCEAL1, TCEAL3, TENT5A, TENT5C, TFF1, TFPI2, TGFB1I1, TGFB2, TGM2, THBS1, TLCD3A, TLE4, TLR2, TMEM165, TMEM45A, TMEM51, TMPRSS4, TMSB4X, TNC, TNFAIP2, TNFRSF9, TNFSF14, TNFSF15, TNNT2, TPBG, TPI1, TPM4, TRIB1, TRIB2, TRIM25, TRIM31, TRIM36, TRIM45, TSPAN2, TTC36, TUBB4B, UBASH3B, UBE2D1, UGT1A6, USP13, VANGL2, VILL, VLDLR, WDR31, WFIKKN1, WHR1, WNK4, ZC3HAV1L, ZCCHC24, ZEB1, ZFHX4, ZFP3, ZKSCAN3, ZKSCAN7, ZNF385C, ZNF44, ZNF501, ZNF552, ZNF572, ZNF619, ZNF70, ZNF827, ZSCAN30, ZXDB
Column: msphere.00242-25-s0007.xlsx-WGCNA_H292_A-Gene

Genes (74): ANKK1, AP5S1, ARID4B, ARMCX2, ASIC3, BCL9, BEAN1, BRICD5, BRINP1, BTN2A2, CDH5, CEP43, CITED4, CRISPLD2, CRTC1, DAAM1, DAB2, DIPK2A, DLL1, DNAJB4, EFNB2, FAP, FGF17, FZD10, GARIN1B, GRIN2C, H1-0, HHEX, HSPA14, KNDC1, LCA5, LRP1, MAB21L3, MAPRE3, MARCKS, MED12L, MEX3A, MSANTD4, MXD3, MXD4, PAQR6, PCDH7, PCSK1, PLEKHG6, POLN, PRAG1, PSTK, RABL2B, RAPSN, RBKS, RFWD3, RGS2, SLC16A2, SLC25A4, SLC30A1, SMYD2, SPSB2, STARD5, STX19, TLL1, TMCC3, TMEM18, TMPRSS3, TRAM2, UBLCP1, WNT2B, ZMYM5, ZNF134, ZNF341, ZNF419, ZNF627, ZNF629, ZNF784, ZNF837
Column: msphere.00242-25-s0007.xlsx-WGCNA_H292_B-ID; msphere.00242-25-s0007.xlsx-WGCNA_H292_B-Gene

Paper: PMC12306180
